Paper: PMC9833110
Gene lists read by software from the paper's tables and supplementary files (Rummagene). Names were converted to human gene symbols, whatever the organism studied; row order is not kept.

Column: pas-47-202-s007.xlsx-Suppl_Table_4-Unnamed_5
Caption: SUPPLEMENTARY MATERIAL
Genes (33): CD58 IRF4 ETV6 MEF2B NOTCH2 TP53 H1-3 EP300 BCL2 ARID1A BCL6 ATM MYD88 CCND3 GNA13 FOXO1 BTG1 H1-4 BCL7A BTG2 BCL10 CREBBP CARD11 PRKCB CD79B B2M SMARCA4 SOCS1 POU2F2 PIM1 ACTB CDC50A MYC
